Paper: PMC10919056
Gene lists read by software from the paper's tables and supplementary files (Rummagene). Names were converted to human gene symbols, whatever the organism studied; row order is not kept.

Column: Table_2.docx-0-Gene
Genes (21): GJA1, GJA10, GJA3, GJA4, GJA5, GJA8, GJA9, GJB1, GJB2, GJB3, GJB4, GJB5, GJB6, GJB7, GJC1, GJC2, GJC3, GJD2, GJD3, GJD4, GJE1
